Gene lists read by software from the paper's tables and supplementary files (Rummagene). Names were converted to human gene symbols, whatever the organism studied; row order is not kept.

Genes (7): BRAF, GNA11, GNAQ, KIT, MAP2K1, MAP2K2, NRAS
Column: oncotarget-08-52304-s002.xlsx-Sheet1-Supplementary_Table_1_Oligonucleotides_for_immobilization_on_the_biochip
Caption: Oligonucleotide probes for immobilization on the biochip (**Supplementary Table 1**)

Paper: PMC5581030
